Paper: PMC3412083
Source: Rummagene, which extracts columns of genes from supplementary tables. Genes are given as human symbols even where the study used another organism, and not in the table's order.

Column: 12015_2011_Article_9327.nxml--Unnamed_0
Caption: different markers in order to characterize the immunophenotype of fibroblast and MSC cultures (Table **1**)  Percentage of positive cells for mesenchymal (SH3, CD90, CD29), hematopoietic (CD117 and CD45) and endothelial (CD31) cell lines antibodiesS252W (n = 2)SH3CD90CD29CD31CD117CD45
Genes (5): KIT, THY1, PTPRC, PECAM1, ITGB1
